Gene lists read by software from the paper's tables and supplementary files (Rummagene). Names were converted to human gene symbols, whatever the organism studied; row order is not kept.

Genes (6): ATF4, ATG3, BECN1, GAPDH, HMOX1, NQO1
Column: ijms-25-04923.nxml-Table_1-Gene

Paper: PMC11084895
